Paper: PMC11145751
Gene lists read by software from the paper's tables and supplementary files (Rummagene). Names were converted to human gene symbols, whatever the organism studied; row order is not kept.

Column: BLOODA_ADV-2023-011632-mmc1.xlsx-Suppl_table_1_MGUS_all_regul-ALKBH5
Genes (508): ABCG4 ABI3 ACAD8 ACKR3 ACTBL2 ACTN4 ACTR6 ADAM32 ADAM9 ADAT2 ADGRL3 AGBL3 AGRN AJM1 AK4 AKAP5 AKR1B1 AKR1C3 ALDH1L1 ALDOC ANAPC13 ANKK1 ANO7 ANXA3 AOAH AOC2 APOBR APTX AQP9 ARHGAP36 ARHGEF17 ARHGEF28 ARHGEF35 ARL11 ARMCX1 ATG9B ATOSB ATR ATXN1 B4GALNT4 BACE2 BBS12 BCAR1 BCAS4 BCL10 BCR BHMT2 BICDL2 BNIP3 BOK BTBD2 BTLA C1GALT1 C2orf72 CADPS CALD1 CARD11 CARMIL1 CASKIN1 CCDC107 CCDC150 CCDC9 CCL13 CCL20 CCL22 CCL7 CCN2 CCNI CD163L1 CD2AP CD38 CD48 CEACAM1 CELSR2 CFD CHIC2 CHIT1 CHRAC1 CHSY3 CLEC7A CLNS1A CMBL CNKSR2 COL19A1 COL4A1 COL4A2 COL5A1 COLGALT1 COPS5 COQ3 CORO2A CPA4 CPXM1 CROT CRYBG1 CSNK1D CSNK1G2 CTU1 CYP20A1 CYP2S1 CYP39A1 CYTIP DCSTAMP DDX41 DDX5 DGLUCY DHRS13 DHX58 DIPK2A DISP1 DLC1 DLGAP4 DMD DNAAF11 DNAH7 DNAJB6 DOK2 DUT EDIL3 EFHC2 EHBP1L1 ENO2 EPHA3 EPHB4 EPHX1 EPOP ERCC6 ERO1A ERRFI1 ERVK3-1 ETNK2 EXOG FAM219A FAM234A FAM78A FANCL FBXO46 FCGR2A FEZ1 FGF11 FGF18 FIRRM FKBP8 FMO5 FMOD FNDC10 FOXD2 FOXP4 FRMD4A FSCN2 FSIP1 FYB1 FZD6 FZD7 FZD9 GABBR2 GAREM2 GARRE1 GATA6 GFOD1 GIMAP4 GIMAP6 GLDC GLMN GNA15 GNAI2 GORASP2 GPR146 GPR84 GPRIN3 GRAMD1A GRIK2 GRK2 GSTK1 GSTM5 GTF2F1 GUCY1B1 GYS1 H2AZ1 H3-3A HAVCR2 HCN2 HDLBP HEG1 HLA-DQB2 HMBS HOXD9 HPF1 IER3 IFFO2 IFI27 IFT57 IL33 INHBB IP6K3 IQGAP2 IRF5 IRF8 ISCU ISL2 ISM2 ITGB3 KBTBD11 KCNAB2 KCNC3 KCNG1 KCNK15 KCNT2 KCTD11 KCTD16 KCTD20 KDM4B KHDRBS3 KIAA1191 KIF21B KLF5 KLHL35 KRABD1 KRT34 KRT86 KXD1 LASP1 LBP LCP1 LCP2 LDHA LETM2 LIAS LILRA6 LILRB1 LILRB2 LILRB4 LMTK1 LOX LOXL2 LRMDA LRRC7 LSM11 LSM5 LSP1 LTF LYSMD2 MAGI1 MAN1C1 MAP1S MAP3K7CL MAP3K9 MAPK7 MARCO MATK MATN2 MBD6 ME3 MEF2D MEGF10 MERTK MFF MGAT3 MICAL2 MICOS10 MLH1 MNDA MNMIP1 MNT MOB3A MPP2 MRPS9 MRTFA MSH2 MSR1 MTFP1 MYADM MYLK2 MYO1F MYO1G MYORG NACC2 NAV1 NBPF11 NCKIPSD NEDD9 NEXN NFE2L3 NIPAL4 NKG7 NME5 NQO1 NR1D1 NR1H2 NT5DC2 NTPCR NUAK1 NUMBL NUP107 NUP35 NUP37 NUP85 NXPE2 NXPH4 OSBPL9 OSCP1 P4HB PACS1 PAWR PCDH1 PCDHB16 PCNX2 PDF PDIA3 PDLIM5 PDXK PDXP PECAM1 PFKFB3 PFKFB4 PFKM PFKP PGAP6 PHKA1 PHLDB2 PIEZO1 PIGS PIK3AP1 PIK3R3 PIK3R5 PINK1 PINLYP PKNOX1 PLCB2 PLEKHA1 PLEKHH2 PLK2 PLOD2 PLP2 PNPT1 POFUT2 POLE4 POLR3D POP5 PPFIA3 PPME1 PPP1R13B PPP1R13L PRKAA2 PRMT2IP PROCR PRPS1 PRR33 PRTG PTGES3L PTPRB PTPRC PTPRJ PYCR1 RAB43 RAB7B RAD51D RAI1 RASSF5 RELA RELT REM1 RERE RETREG3 RFT1 RGN RGS4 RHOB RIDA RIPOR3 RMDN1 RND2 RNF112 RNPEPL1 RORA RPA3 RPS6KA1 RPUSD4 RTN4IP1 RTP4 RUSC2 RUVBL1 RWDD1 S1PR1 SACK1G SAYSD1 SCAMP2 SCIMP SCN2A SCPEP1 SDS SEC14L2 SEMA6B SERPINI1 SETMAR SGCE SGK1 SH2D5 SHB SIGLEC10 SIRAL1 SIRPA SLC11A1 SLC16A14 SLC16A3 SLC25A12 SLC25A23 SLC2A1 SLC35G1 SLC35G2 SLC37A2 SLC38A6 SLC45A4 SLC6A8 SMUG1 SMURF2 SNAPC5 SNRPN SNX20 SNX25 SPATA13 SPP1 SPRN SPTBN2 SRC SRGN SRXN1 ST14 ST3GAL2 STARD4 STEAP1 STK38L STX12 SUN2 SURF1 SYDE1 SYN1 TBC1D22A TBC1D22B TCF7L1 TCN2 TES TET3 TGFB1I1 TGFB2 TGM2 THNSL1 THYN1 TLE3 TLR8 TM6SF1 TMC6 TMCO4 TMEM121 TMEM140 TMEM14A TMEM151A TMEM184A TMEM220 TMEM255B TMEM51 TMEM9 TMT1A TNFSF10 TNFSF15 TNIP1 TPBGL TPD52 TRAPPC13 TREM2 TRIM8 TRMO TRMT5 TRNT1 TSEN2 TTLL12 TUFT1 TYW2 UBALD1 UBASH3B UBE2E3 UBE2L6 UBE2QL1 UGCG VAMP5 VAMP8 VASP VAV3 VCAM1 VWCE WDR1 WDR73 XIRP1 XRCC4 YEATS2 YIPF2 ZER1 ZNF319 ZNF32 ZNF333 ZNF467 ZNF487 ZNF559 ZNF589 ZNF70 ZNF883 ZSCAN31 ZYX

Column: BLOODA_ADV-2023-011632-mmc1.xlsx-Suppl_table_2_SMM_all_regul-IGHA1
Genes (424): ABCC2 ACOT4 ACTC1 ACTR3B ACVR1C ADAMTS4 ADAT3 ADIPOQ AGA AGFG2 AHDC1 AIF1 AIMP1 AK5 AKR1E2 ALPK2 ANAPC16 ANKFN1 ANKRD34A AP1B1 APOBEC3G ARFGEF3 ARHGAP18 ARHGAP22 ARHGAP33 ARID3A ARL4D ASAP1 ASAP3 ATF3 ATG10 ATP1A3 ATP6V0A1 ATP6V0E2 ATP8B3 ATPSCKMT B3GALT5 B4GALNT1 BANK1 BASP1 BCAM BCL3 BEST1 BRIP1 C14orf119 C18orf54 C1orf53 C3orf70 CACNB4 CAMK2N1 CAMK4 CAPN15 CARD16 CASP2 CBLB CCDC152 CCDC85B CCNB1IP1 CCND2 CCNL1 CCPG1 CCR1 CD163 CD40 CD82 CDC26 CDCP1 CDH4 CDK15 CEBPG CELSR3 CEMIP2 CEND1 CENPV CERS4 CFAP107 CHRD CHRDL2 CHST7 CKB CLSTN2 CLU CLUH CNIH2 CNOT3 COL11A2 COL14A1 COL25A1 COPG1 COQ5 CORIN CPQ CPT1C CPZ CSF2RB CSTA CTNNAL1 CXCL2 CYP4X1 DACT3 DCBLD2 DENND2B DES DEXI DHX40 DLG4 DLX1 DMRTA1 DNAAF5 DNAH6 DNAJA4 DNM1 DPF1 DPF3 DROSHA DSG2 DUSP12 DUSP7 DYNLT4 ECI1 EIF2S2 EIF4E ELOVL6 EMILIN1 ENPP1 ERP29 ESD F13A1 FAAH FAM131C FAM174B FAM193A FAM89A FCGBP FCGR1A FERMT3 FIBCD1 FICD FLG FLT1 FMO2 FOS FOSL1 FOXG1 FRRS1L FSD1 FZR1 G0S2 GAB3 GADD45G GALNT10 GALNT12 GALNT6 GATAD2A GATAD2B GATD1 GCA GDF11 GDI1 GGN GMPR2 GNPAT GOPC GOT1 GPR27 GPRC5C GRPR GTF2IRD2B H3-3B HACL1 HACL2 HENMT1 HES1 HEXA HK3 HLA-DQA1 HMGN2 HNMT HNRNPD HNRNPU HNRNPUL1 HOMER3 HOXA1 HOXA11 HOXC12 HTR1B HTR2A ICAM5 IFI16 IFT43 IKBIP IMP3 ING3 INPP4B INSIG2 INSYN1 INSYN2B IRAG1 IRAG2 ISG20 ITGAX ITIH5 KCND1 KHSRP KIF5A KLF16 KMT2B KPNA4 KRT7 KRTAP1-1 LAIR1 LAMTOR2 LAMTOR3 LDOC1 LEP LETMD1 LGALS9 LGI2 LILRB5 LRP12 LRRC28 LRRC8A MAOB MARCKS MCF2 MED16 MFAP4 MGAT4A MIF MKKS MLF1 MMP28 MPEG1 MRFAP1L1 MRPL13 MRPS33 MS4A6A MS4A7 MSC MST1R MTSS1 MTURN MYB MYBL1 NAALADL1 NAB2 NACA2 NARS1 NBPF12 NCKAP5 NDFIP1 NDST1 NETO2 NFASC NIPSNAP3A NLGN2 NOL4L NPTX1 NR4A1 NR4A2 NRG1 NRGN NRP1 NT5DC3 NTRK3 OAZ2 ODAPH OTOGL P2RX7 PABPC4L PAG1 PAIP2 PARVG PCDH7 PCDHA10 PCK2 PCSK9 PDIA4 PHGDH PIANP PIAS3 PIERCE2 PIEZO2 PIR PIWIL4 PKNOX2 PML PMP22 PON3 PPA1 PPA2 PPBP PPP1R37 PRAME PRC1 PRDM1 PRELID1 PRKD2 PRKG1 PRRT2 PTBP1 PTPN23 PYURF RAD23B RAI2 RANBP1 RBM8A RCAN1 REEP2 RFX1 RGS11 RIMS3 RMND5B RNASE1 RNF13 RPL10A RUBCNL RWDD4 SASS6 SAV1 SCAMP5 SCG2 SCRIB SDC1 SDR42E1 SEC61G SEMA4C SERINC2 SERTAD4 SESN2 SFT2D1 SH2B3 SHANK1 SIGLEC1 SIPA1L2 SIX5 SKP1 SLC19A3 SLC1A7 SLC25A17 SLC3A2 SLC41A3 SMARCA4 SNX17 SNX21 SPAAR SRRM2 ST8SIA6 STAB1 STK11 STRBP STRN3 STUB1 SUGCT SYBU SYK SYNGAP1 SYT1 SYVN1 TAGLN3 TATDN1 TBC1D10B TBC1D8 TCEAL2 TCERG1 TCF3 TCP11L1 TF TGIF1 TIAL1 TIMMDC1 TMEM176B TMEM178B TMEM242 TMEM97 TNFSF9 TPPP3 TPRA1 TRAPPC6A TRIB3 TRPC4 TSC2 TSEN15 TSHZ2 TUBB2A TYMP TYROBP U2AF2 UBAP2 UBAP2L UBB UBE2F UBE2S UHRF1 UNC13A UNC93B1 USP40 VAT1L VDAC2 VPS53 VSIG4 WDR17 WDR93 WNT7B WSB2 WWC3 YAF2 YIPF4 ZFP28 ZFP36 ZIC1 ZIC4 ZMYND8 ZNF215 ZNF311 ZNF44 ZNF503 ZNF574 ZNF641 ZNF704 ZNF730 ZNG1A ZNG1B ZXDC

Column: BLOODA_ADV-2023-011632-mmc2.pdf-0-Unnamed_2
Genes (29): ALX1 BTG1 CACNA2D3 DCLK2 DOCK10 EPPK1 GALM GMIP HOXA3 HOXB5 ITGA5 MAGED4B MYH9 NACA PARP15 PIGF PIP5K1C PITX2 PRTFDC1 PTPRD RFLNB RPS3A RSRC1 SALL1 SKAP2 SLC9A7 TBX15 TGFB1 TPM1

Column: BLOODA_ADV-2023-011632-mmc2.pdf-0-Unnamed_4
Genes (36): ACTN1 ARC CD84 CLEC14A DCDC1 EMB EVI5L FADD GLCCI1 HTRA3 INMT JTB KRT81 LMO3 LRFN4 MBOAT7 MDH2 MGRN1 MIDN MORN2 MPPED2 OSR2 PCED1B PLSCR1 PROS1 RPS29 SDHD SLC16A2 TAF4 TNFAIP6 TNS1 TOR3A ZBTB18 ZC3H18 ZNF385D ZNF668

Column: BLOODA_ADV-2023-011632-mmc2.pdf-0-Unnamed_6
Genes (37): AMIGO2 ANKRD1 CAVIN1 CCNJL COX6A1 DSCC1 ECHDC1 EPN1 FAM222B FASN FBRSL1 GPM6B HMOX1 HOXB8 HSPE1 ITGA3 LANCL3 LBH MIB2 MTCL1 NDUFA11 PLTP PRAG1 PSMG2 PTPRE RAB11B RPL7A SCN3A SGCG SH3BP1 SLC2A12 ST3GAL1 TAFA5 TATDN3 TLNRD1 TNXB TRIM67

Column: BLOODA_ADV-2023-011632-mmc2.pdf-0-Unnamed_14
Genes (13): C1QA CDC37 CHCHD1 CRYZL1 DKK2 FTH1 HS6ST1 MAIP1 SF3A1 SLCO2B1 TLR2 TMEM14B TMEM201

Column: BLOODA_ADV-2023-011632-mmc2.pdf-1-Unnamed_0
Genes (35): ADGRD1 ALDH1B1 APOL6 CADM1 COL15A1 EXTL1 FOXP2 FYN HAND2 HOXB3 HOXB4 HOXB6 HOXB7 IBSP IGFBPL1 IL13RA2 IRAK3 MAB21L1 MAB21L2 MOCOS NR2F1 PAX9 PLPP4 PRR12 RASGRP1 SCARA5 SLC24A3 SOX11 STEAP4 TFAP2A TIMP4 TLR3 TMTC1 TNFRSF19 ZNF703

Column: BLOODA_ADV-2023-011632-mmc2.pdf-1-Unnamed_1
Genes (40): ALDH3A2 ALX1 B3GALT2 BMP8B C11orf87 CACNA2D3 CD47 CLEC11A CNTNAP3B DCLK2 ELN FBLN2 GMIP HOXA3 HOXB5 IVD KLHL13 LYPD1 MGMT MYH13 NACA NRXN3 PARP9 PDE1A PIGF PIM3 PITX2 PPDPF PRR7 PRTFDC1 PTPRD RASSF7 RFLNB RSPO3 RSRC1 SALL1 SLC9A9 TBX15 TGFB1 ZMYND15

Column: BLOODA_ADV-2023-011632-mmc2.pdf-1-Unnamed_2
Genes (38): ADARB1 ANO5 ASPN CDKN2B CLEC14A COL4A4 CPE ENPP2 HTRA3 IL18R1 INMT JTB KRT81 KYNU LMO3 MAZ MIPEP MPPED2 NKX6-1 NTRK2 NUDT10 OSR2 PCED1B PCGF2 PROS1 PSMA1 RAVER1 RPL23A RPL34 RPS12 SASH1 SELENOP SOCS2 STK32A STRA6 TLE5 TNFAIP6 ZNF385D

Column: BLOODA_ADV-2023-011632-mmc2.pdf-1-Unnamed_3
Genes (41): ADAMTS6 ANKRD1 ANKRD37 AQP1 ARC ARHGDIB ASPA BDNF COX6A1 CYP19A1 DCDC1 EN1 ENTPD3 EPGN FRAS1 FRMD5 GPM6B HOXB8 HSDL2 HSPE1 LBH MIB2 MOK NDUFA11 NICOL1 NPIPA5 PRAG1 PSMG2 PTPRE RAB11B RFLNA RPL7A RPS29 SCN3A SEMA3D SH3BP1 SLC2A12 TFEB TMEM158 TNXB TRIM67

Column: BLOODA_ADV-2023-011632-mmc2.pdf-1-Unnamed_4
Genes (39): ACTB ACTG2 BAIAP2L1 CARHSP1 CDC42EP5 CHI3L1 CSF1R CTXN1 CX3CL1 DCHS1 FLRT3 GYPE HIP1R HOXA5 HSCB INSC IRF2BP1 LIMK1 MAGEL2 MEX3D MMP24OS MZT2A NMB NUDT11 P2RX1 PCSK1N PDGFD PLA2G4A RPL31 RPS15A RPS7 RPS8 SGCA UBALD2 UBTD1 XPNPEP2 ZNF414 ZNF579 ZNF787

Column: BLOODA_ADV-2023-011632-mmc2.pdf-1-Unnamed_5
Genes (39): ADAMTS9 AFF3 ALKBH2 AP2A1 ATP5F1E BCL9L BPI CA2 CAP1 CTBP1 EMX2 ETV6 FBLIM1 FCGR2B FILIP1L FOXS1 LAMA2 LHFPL6 MAP3K8 NKD2 NOTCH1 OSGEP PGK1 PIK3R1 POLR1G POU2F2 QNG1 SHISA4 SMDT1 SPPL2A SS18L2 TMEM184B TNMD TPGS1 TSC22D4 TXNDC5 USF2 WNT5B ZNF521

Column: BLOODA_ADV-2023-011632-mmc2.pdf-1-Unnamed_6
Genes (37): ARHGAP21 ARHGAP27 BLOC1S5 CD320 CEBPA COMMD4 CZIB EGFL7 EMP1 F10 F3 FAM241B HDAC10 KCNS3 LMNTD2 LRP10 LTC4S MAOA MCF2L NFIL3 P2RY6 PAPPA2 PDCD4 PLA2G2A PTMS RPS19 SLC40A1 SPRY3 SRBD1 STBD1 TFPI2 TRMT61B TTC21A VSTM2L WWC1 ZNF518B ZNF771

Column: BLOODA_ADV-2023-011632-mmc2.pdf-1-Unnamed_7
Genes (18): ARHGAP4 CASP1 CHCHD1 CLCA2 COX7C DTX3L HS6ST1 KRT17 NTF3 OLFM1 PCDH18 POLR2J3 SAT2 SCGB3A2 SF3A1 SHROOM2 TMEM14B ZC3HAV1L

Column: BLOODA_ADV-2023-011632-mmc2.pdf-1-Unnamed_8
Genes (36): ADGRD1 ALX1 APOL6 B3GALT2 BMP8B EYA4 GYPE HAND2 HOXA13 HOXA3 HOXB2 HOXB3 HOXB4 HOXB5 HOXB6 HOXB7 LEPR LYPD1 MAB21L2 MAOA MAP3K8 MGMT MOCOS NMI NR2F1 PAPPA2 PITX2 PNMA2 PRAG1 SOCS2 SOX11 STRA6 TBX15 TFAP2A TGFB1 ZNF703

Column: BLOODA_ADV-2023-011632-mmc2.pdf-1-Unnamed_9
Genes (37): CARHSP1 CHRM3 DRP2 EMILIN2 EN1 ENC1 EXTL1 FRAS1 FYN HEY2 HOXA5 HSPE1 IBSP IL18R1 IL26 JTB KCNS3 LBH LRRC71 MAGEL2 MYH13 NIBAN1 OLFM4 PITPNM3 PLPP4 POU2F2 PRR12 PRR7 PSAT1 PTPRD SALL1 STX1B TBX18 TRIM67 TTC9 WARS1 ZMYND15

Column: BLOODA_ADV-2023-011632-mmc2.pdf-1-Unnamed_10
Genes (37): ADCY2 APH1B ARL4C CNTN1 COL15A1 COX6A1 ELN ENPP2 FAT3 GHITM HOXA2 IL20RB KCNB1 KRT81 LRRC4C MPPED2 MSX2 NACA NFIL3 NPIPA5 OLFM1 OSR2 PI16 PTX3 RAC2 RBM25 RFLNB RPS12 SH3BP1 SLC17A7 SLC47A1 TCEA1 TNFAIP6 TNFRSF19 TSC22D4 WNT5B ZNF385D

Column: BLOODA_ADV-2023-011632-mmc2.pdf-1-Unnamed_11
Genes (42): ALDH1B1 BDKRB1 CADM3 CNTNAP3B COL21A1 CXCL16 CYP19A1 DCDC1 DCLK2 EPRS1 EVA1A FAM110B FHDC1 FRMD5 HCLS1 HTRA3 KLF4 LIMK1 LRIG3 MAB21L1 MAPK10 MARVELD2 MKRN3 MMP24OS NF2 NICOL1 NKX6-1 NRXN3 PAX9 PCGF2 RGS16 RPS29 RPS8 SFRP2 SHISA2 SLC31A1 SLC44A3 SOCS3 THBD THRB TIMP4 ZNF787

Column: BLOODA_ADV-2023-011632-mmc2.pdf-1-Unnamed_12
Genes (39): ADGRB2 AGTPBP1 ATP1A2 CASP1 CDC50B CEBPA CHERP COX6C DCLK1 EEF1B2 FHIP1A GMIP HOXA4 ID2 INMT ITGA9 LCLAT1 MYLIP NOX4 NUDT2 PHLDA2 PTER PTMS RASGRP1 RAVER1 RGCC RGS20 RNF185 RPL34 RPL7A RPS15A SCN3A SIPA1 SLC40A1 SYNDIG1 TMEM158 TRABD TREM1 XPNPEP2

Column: BLOODA_ADV-2023-011632-mmc2.pdf-1-Unnamed_13
Genes (37): ADAMTS6 AKR1A1 ANKRD1 ARHGAP21 ARHGDIA CA2 DCHS1 DUSP1 EMP1 FLRT3 HPD IFNGR1 LAMA2 LYPD6B MIB2 MYEF2 PARP9 PIGBOS1 PIGF PIM3 PLIN2 PRUNE2 PSMG2 PTGER1 RAB32 RPL5 SCRN3 SLC2A12 STK17A SYNGR1 TCEAL3 TMEM141 TRIM4 TRMT61B UBALD2 UBTD1 ZNRF1

Column: BLOODA_ADV-2023-011632-mmc2.pdf-1-Unnamed_14
Genes (42): ABCA13 AOX1 AP2A1 ASB8 ATP5F1E ATP5PO CDA CLEC14A DLGAP1 DYNLT2B ENPP4 EPB41L3 GAMT GPM6B HECW2 ISG15 MEX3D MT-ATP8 MTHFD2 MYL5 NLRP3 PPP2R3B PROS1 QRSL1 RPS18 SAFB2 SELENOP SEMA4D SF3A1 SLC15A4 SLC37A3 SNX9 SPINDOC STXBP6 TANK TMEM14C ULBP1 USP16 WDR45 ZDHHC15 ZNF664 ZRANB3

Column: BLOODA_ADV-2023-011632-mmc2.pdf-1-Unnamed_15
Genes (33): AR ARC BZW1 CDH18 CHCHD1 COL4A4 CRABP2 CX3CL1 DEPP1 EPB41L5 GALNT17 HPCAL1 ITPR1 LTAP1 MATCAP2 MRGPRF NDUFA11 NIPAL2 PDE3B PLA2G2A PLXNA4 PTPN6 RABEP2 SEL1L3 SLC6A9 SLC71A1 SPATS2L SPRY2 STEAP3 TMEM14B TTC39B UGP2 WNT2

Column: BLOODA_ADV-2023-011632-mmc2.pdf-1-Unnamed_16
Genes (15): AKAP17A CCS HDGFL2 LAYN LYN MAF MARK4 MCF2L MGARP MROH1 NDUFB1 NTRK2 ODC1 PCED1B PDCD4
